Paper: PMC10146406
Gene lists read by software from the paper's tables and supplementary files (Rummagene). Names were converted to human gene symbols, whatever the organism studied; row order is not kept.

Column: pharmaceutics-15-01226.nxml--Batch; pharmaceutics-15-01226.nxml--Batch_Number
Caption: release and transdermal flux of nine prepared formulations using factorial design are summarized in **Table 3**  Factors used and their response during optimizationX1: Drug Amount(%, w/w)F1F2F3F4F5F6F7F8F9
Genes (7): ATP5PF F2 F3 F5 F7 F8 F9
